Gene lists read by software from the paper's tables and supplementary files (Rummagene). Names were converted to human gene symbols, whatever the organism studied; row order is not kept.

Genes (383): HCAR1, LIMK1, EMP2, CLTA, SFXN2, UBE2H, NEUROD2, RAB11FIP3, ZFHX2, ZNF696, FUT2, PEMT, MSRA, PHYHIP, FDXR, DCAF11, MOG, UPF3A, ZBTB16, PDCD1, ENTHD1, TFAP2B, GREP1, CIART, UNC119B, KTI12, HEATR6, ZSWIM7, ATG2A, KMT5C, GALNS, CASKIN1, PLS3, LRRC8A, SLC32A1, DGCR2, ANAPC15, ABCC12, METAP1D, MED26, LYG1, KCNG2, CDK20, NOTCH1, ANKRD13B, CLDN19, BAZ2A, NF2, IP6K1, FXYD4, PFKFB1, PPM1L, TRIM3, OTULIN, LGALS2, PPP2R5D, PDE1C, AQP11, ICE1, OPHN1, FOXN3, MARCHF9, ABHD16B, B3GALT5, ESPN, SUPT7L, DDIT4L, ASCL5, GRIN2D, E2F6, HIC2, TDRD3, CIAPIN1, MARCHF5, LRRC14B, SCAI, KCNQ5, GALNT8, FBXL20, KCNJ6, CEND1, MAP3K10, FTO, CFB, EDAR, NOTCH3, AGRN, COL8A2, AOPEP, ABCB9, NUDT3, ARAP3, LVRN, PXN, GPR37L1, MCM6, MYO5A, PPP1R15B, PPCDC, BUD23, CAMSAP3, PDGFRB, RIPK3, CNIH3, GINS4, ZNF449, DNAJC30, TTC7A, UHRF2, PM20D1, WDR82, NSUN3, CLSTN3, TAF1, CCDC102A, MAP3K2, MTHFSD, HID1, FSCN1, SCRN1, TICAM2, PAQR9, CHID1, SLC35C1, RAD23B, HCCS, BYSL, HEPACAM, STRN, YPEL2, NADK, SEMA3A, UCN3, GEMIN6, IRX4, ISLR, GSS, TSEN34, DPP9, FLOT1, SLC49A4, WWOX, MGAT3, RAB43, LY75, FBXO10, SETBP1, DAG1, STARD5, OGFOD2, LRSAM1, BSDC1, OVCA2, RGN, PFKFB4, ANKRD53, PES1, RUNX3, PLP1, EMILIN2, GCSAML, RAD51D, SRD5A2, KCNRG, SHF, KLHL25, RAB42, MARF1, LRRC63, CEBPA, RAB26, PI4KB, ACOT8, TCHP, HTR1B, LCP2, NYAP2, TMEM101, GNGT2, ABCC2, CBR4, TEX11, KDM2A, SREBF2, COL4A2, PCBP2, ARHGEF10, ZMYND12, DOCK11, CPT1A, MPP4, ZDHHC18, NBL1, FRS2, RAB17, RUFY1, MAU2, SLC44A2, ZNF346, IGFBP2, TULP4, BMP7, GPD2, HSF5, TNFRSF8, NOLC1, ATP10A, CRYBG1, CEP164, BDNF, MEP1B, MLF2, SIRPB2, CCDC120, ITGB8, SEPTIN8, GNA12, NDST1, RTKN2, REPIN1, ZNF699, ZNF469, SH3BP5, RDH13, SHISA8, GPR152, ACCS, LCA5L, CEP126, YTHDC1, SEC61A1, SEC22C, ACVR2A, IL13, HCN2, PTX3, ARMC7, ISCA2, VSIR, AVL9, STX5, AP3M1, AKR7A2, LIF, CDK10, CHLSN, TMEM106A, CTDSP1, DUOX1, LDB2, ZNF268, PCP4L1, ARHGEF7, DAB2IP, TBC1D20, INTS7, FADS2, SH2D2A, LRCH4, EDC3, EFR3B, FUT7, SPINDOC, PNPLA6, NRBF2, ARK2C, CRHR2, HOXD9, TSPAN5, ABCB8, IGF1R, ZFYVE28, MAMDC4, PPCS, GTPBP3, KCNK3, ERO1A, CREG1, SC5D, GRM1, PELI3, DSTYK, SKIC3, OBSL1, PDE6G, LIN52, PCDH1, EFEMP2, ATP7B, TMEM38A, SRPK2, EDARADD, SERPINA11, RPS6KA3, CAV2, MMP14, YIPF6, GRIPAP1, UBTFL1, NECAP2, VAMP3, WNT4, ATP10B, ZNF691, TMC6, FGF5, DPH1, TTLL8, TSTD1, NR4A1, CLPX, PDE9A, LRFN2, PBX3, PRELID3A, UBIAD1, DZIP1, SHC2, BTLA, EHMT2, UTP14A, EPB41L5, AFG2A, FABP2, PLEKHN1, AMOT, TP53TG5, MRPL54, TMX1, GLTP, PGAP4, ANO7, FBH1, IL4R, IL9R, SYNJ2BP, ARG2, PARP9, CHD9, EXOC3L4, SCARA5, SMPD4, IMP3, PNPO, NLRC5, MLEC, IPPK, CLCN6, TTLL12, RHOBTB2, EHD1, DIP2B, ZSCAN12, SLFN12, TFDP1, SPSB4, PHF7, RRP1, PSD4, SIAH3, HNRNPAB, STIMATE, NPM2, CENPN, ATP13A2, RBM24, AGBL5, STK32B, SNRK, SGTA, MRPL10, APPBP2, CACNB3, CDYL2, IGDCC3, GHDC, PABPC4, TMED8, EPPIN, SRM, QTMAN, BRSK1, GCNT1
Column: mmc2.xlsx-S8-Unnamed_7

Paper: PMC13641030
